Source: Rummagene, which extracts columns of genes from supplementary tables. Genes are given as human symbols even where the study used another organism, and not in the table's order.

Genes (7): SUMO2, ACSL1, CD36, CPT1A, SENP2, SETDB1, PCNA
Column: mmc1.docx-1-Antibody

Paper: PMC11277386
